Gene lists read by software from the paper's tables and supplementary files (Rummagene). Names were converted to human gene symbols, whatever the organism studied; row order is not kept.

Genes (162): ABI3, ACER1, ACSBG1, ACTC1, ADAM11, ADAM8, ADGRG5, ALK, AMN, ANKRD34B, ANXA10, ANXA13, APOA1, AQP9, ARHGAP44, ARR3, ASB2, ATOH7, BFSP2, BIK, BMP15, CADM2, CALML3, CAMKV, CARNS1, CASQ2, CD7, CDC20B, CDH10, CDH23, CDHR2, CFAP57, CFAP58, CFAP65, CHODL, CHST8, COLQ, CPA1, CPB1, CPO, CRLF2, CYTL1, DCDC2, DCX, DLX5, DRAXIN, ELOVL2, ELOVL3, ERBB4, FOXN4, FSTL4, GABRB2, GABRQ, GATD1, GBE1, GFI1, GHRHR, GNAT2, GNAT3, GNB3, GPA33, GPR12, GRAP2, GRB14, GRIN2B, H4C15, HAO2, HDDC3, HOXD13, HRH3, HS3ST5, HTR2C, IGSF11, IKZF4, IL2RA, IRF4, KCNB1, KCNG4, KCNIP1, KCNK9, KCNMB4, KCNT1, KCTD8, KIAA0319, KIF1A, LAT2, LINGO1, LINGO3, LMO1, LSMEM1, LYG2, LYZ, MASP1, MC1R, MC2R, MCHR2, MGAT4C, MGAT4D, MKX, MMP27, MYBPC1, MYOD1, MYOZ1, MYPN, NALF2, NCAM2, NCS1, NDUFB7, NECAB1, NETO1, NGFR, NOX3, NR0B1, NR1H4, NT5C1A, NTN3, NTSR1, OTOS, P3H2, PCDH15, PLAC8, PLD4, PLLP, PNLIP, PROKR2, PTPRZ1, RAB36, RASD1, RGS7, RHBDL3, RIMS4, RLBP1, RND1, RRAD, RSPH6A, SCGN, SCTR, SEMA6B, SHISAL1, SLC15A1, SLC24A2, SLN, SPTSSB, SSTR5, STK31, STK32C, STMN3, STMN4, SYCE3, SYNDIG1, TARP, TBPL2, TECTB, TFF2, TMEM132E, TRIM54, TSPAN19, TYR, VIL1, VSTM2B, VWC2, ZAR1
Column: 40104_2021_582_MOESM6_ESM.xlsx-DEGs-Unnamed_1
Caption: 354 DE genes between the TC and CH groups, among which 194 DE lncRNAs, 4**6**  Additional file 6: Table S5. The 389 differentially expressed lncRNAs (DE lncRNAs), 73 DE miRNAs, and 354 DE genes

Genes (10): ACTC1, CASQ2, ERBB4, GBE1, KCNMB4, NCS1, NGFR, NR1H4, NTSR1, SSTR5
Column: 40104_2021_582_MOESM10_ESM.xlsx-Sheet1-Unnamed_1
Caption: network that yielded 529 pairs of candidate ceRNAs (lncRNA-miRNA-mRNA) from 162 DE lncRNAs and **10**  Additional file 10: Table S9. Important difference in circRNA-miRNA-mRNA interactions based on the competing endogenous RNA (ceRNA) network

Genes (27): ACER1, ACSBG1, ACTC1, ADAM8, APOA1, ARR3, CALML3, CASQ2, CHST8, ELOVL2, ELOVL3, ERBB4, GBE1, HAO2, HTR2C, IRF4, KCNB1, KCNMB4, LYZ, NCS1, NGFR, NOX3, NR1H4, NTSR1, P3H2, PTPRZ1, SSTR5
Column: 40104_2021_Article_582.nxml--DE_genes
Caption: and MAPK signaling pathways (Fig. 5b, Additional file 9: Table S8). Twelve DE genes (ACTC**1**)  Potential key differentially expressed mRNAs (DE genes), their targeted differentially expressed miRNAs (DE miRNAs)/differentially expressed lncRNAs (DE lncRNAs), and their functions related to hypoxic adaption in the Tibetan chickenAngiogenesisACTC1KCNMB4NCS1NGFRADAM8CASQ2IRF4PTPRZ1CALML3ERBB4ARR3NTSR1Energy metabolismSSTR5NR1H4HTR2CAPOA1KCNB1P3H2CHST8LYZHAO2ACER1ACSBG1ELOVL2ELOVL3GBENOX3

Paper: PMC8091548
